Source: Rummagene, which extracts columns of genes from supplementary tables. Genes are given as human symbols even where the study used another organism, and not in the table's order.

Genes (12): ADAM21 BOD1L2 CENPU H1-7 KLHL10 PRM2 SPATA12 SPZ1 TSPAN6 TTC29 WBP2NL ZBBX
Column: 10815_2024_Article_3045.nxml-Table_4-Gene

Genes (18): ACSBG2 AKAP4 CABS1 CABYR CAPZA2 CIMAP1D FSCB GAPDHS ODF1 PGK2 PHF7 SPEM2 TCP11 TEX44 TPD52L3 TPPP2 TSSK6 UBQLN3
Column: 10815_2024_Article_3045.nxml-Table_5-Gene

Genes (6): C10orf62 NEU1 SMKR1 SPZ1 TPTE2 TRPC1
Column: 10815_2024_Article_3045.nxml-Table_6-Unnamed_0; 10815_2024_3045_MOESM1_ESM.docx-4-Unnamed_0

Genes (6): AP1G2 AP1S2 AP5M1 APOE ID1 POLR2L
Column: 10815_2024_3045_MOESM1_ESM.docx-3-Obstructive

Genes (5): AP1G2 AP1S2 AP5M1 APOE POLR2L
Column: 10815_2024_3045_MOESM1_ESM.docx-3-Obstructive_5

Paper: PMC11052749
